Paper: PMC2833257
Source: Rummagene, which extracts columns of genes from supplementary tables. Genes are given as human symbols even where the study used another organism, and not in the table's order.

Column: 6605569a.nxml--Unnamed_0
Caption: high MMPs/TIMPs expression profile tumours with those patients with higher risk of biochemical recurrence (**Table 3**)  Cox univariate (HR) and multivariate (RR) analysis of the relationship between MMPs and TIMPs expression and relapse-free survivalMMP-1MMP-2MMP-7MMP-9MMP-11MMP-13MMP-14TIMP-1TIMP-2TIMP-3Cluster 1 vs Cluster 2
Genes (7): TIMP1 MMP2 MMP7 TIMP3 MMP9 MMP14 MMP13
